Source: Rummagene, which extracts columns of genes from supplementary tables. Genes are given as human symbols even where the study used another organism, and not in the table's order.

Genes (8): ATP5PF, F10, F2, F3, F5, F7, F8, F9
Column: 41598_2017_Article_17945.nxml--Function; 41598_2017_Article_17945.nxml--Fun
Caption: Table **5**  Comparative results of different algorithm benchmark functions (50 dimension)F1maxmeanStdF2F3F4F5F6F7F8F9F10

Paper: PMC5735147
